Paper: PMC8970679
Source: Rummagene, which extracts columns of genes from supplementary tables. Genes are given as human symbols even where the study used another organism, and not in the table's order.

Column: jci-132-152571-s166.xlsx-Table_S2-Supplementary_Table_2_Comparison_of_direction_of_expression_changes_between_the_NanoString_and_RNASeq_platforms
Caption: Supplemental tables 1-9
Genes (155): AHR, APC, AXIN1, AXIN2, BAMBI, BCL9, BIRC5, BMP4, BTRC, CAMK2B, CCND1, CCND2, CCND3, CD44, CDH1, CDH11, CDKN2A, CEBPD, COL1A2, CREBBP, CSNK1A1, CSNK2A1, CTBP1, CTNNB1, CUL1, CXCL12, CXCR4, CXXC4, DAB2, DIXDC1, DKK1, DKK2, DKK3, DVL1, DVL2, EFNB1, EGFR, EGR1, EP300, ERBB2, ETS2, FBXW11, FBXW4, FGF7, FN1, FOSL1, FRAT1, FRZB, FZD1, FZD2, FZD3, FZD4, FZD5, FZD6, FZD7, FZD8, FZD9, GPC4, GSK3A, GSK3B, ID2, IGF1, IGF2, IL6, IRS1, JAG1, JUN, KLF5, KREMEN1, LEF1, LRP5, LRP6, MAPK10, MAPK8, MAPK9, MMP2, MMP7, MMP9, MYC, MYLK, NANOG, NFATC1, NKD1, NLK, NRCAM, NRP1, PDGFRA, PKN1, PLAUR, PLCB1, PLCB4, PORCN, PPARD, PPP3CA, PPP3CB, PPP3CC, PPP3R1, PRKACA, PRKACB, PRKCA, PRKCB, PRKX, PROM1, PTGS2, PYGO1, RAC1, RAC2, RAC3, RBX1, RHOA, RUNX2, RUVBL1, SERPINE1, SFRP1, SFRP2, SFRP4, SIX1, SKP1, SMAD2, SMAD3, SMAD4, SMO, SNAI1, SNAI2, SOST, SOX17, SOX2, SOX9, STAT3, TBL1XR1, TCF4, TCF7, TCF7L1, TGFB1, TGFB3, TIMP1, TLE1, TP53, TWIST1, TWIST2, VANGL1, VEGFA, WIF1, WNT1, WNT10B, WNT11, WNT16, WNT2B, WNT3, WNT4, WNT5A, WNT5B, WNT9A, ZEB1, ZEB2

Column: jci-132-152571-s166.xlsx-Table_S6-Supplementary_Table_6_Top_20_upstream_regulators_predicted_by_IPA_from_RNASeq_dataset_and_RPPA_dataset_in_OI_type_III_bone
Caption: Supplemental tables 1-9
Genes (35): AR, AREG, BRCA1, CCN5, CCND1, CDK4, CDKN1A, E2F1, E2F3, E2F4, EGFR, ERBB2, ESR1, FOXM1, HIF1A, HSP90AA1, JUN, MITF, MUC4, NHERF1, NUPR1, PIM1, PRKAR1A, PTEN, PTGS2, RABL6, RARA, SDCBP, SMARCA4, SP1, STAT3, TGFB1, THRB, TP53, TP63

Column: jci-132-152571-s166.xlsx-Table_S7-Unnamed_3
Caption: Supplemental tables 1-9
Genes (145): ALDH1A1, ALDH2, ALK, ANXA1, AOX1, AR, ASH2L, ATG12, ATG7, ATM, ATR, AURKA, AXL, BAD, BAK1, BAX, BCL2, BCL2L1, BECN1, BRAF, BRCA1, BRCA2, CASP3, CASP7, CAV1, CCNC, CD24, CDH1, CDH2, CDKN1A, CDKN1B, CHAF1A, CHEK1, CHEK2, CLDN1, CREBBP, CTBP2, CTNNB1, CYP19A1, DKK1, EGFR, EP300, EPAS1, ERBB2, ERBB3, ESR1, EZH2, FAS, FBXO11, FGFR1, FOS, FOXK2, FOXO1, GATA3, GLDC, GLS, HDAC1, HDAC3, HDAC4, HDAC6, HIF1A, HK2, IDH2, IGF1R, ILK, ITGA4, ITGA5, ITGAV, ITGB1, ITGB3, ITGB4, JAK1, JUN, KDR, KIT, KLF4, LAMC2, LCN1, LDHA, LRP6, MAP1LC3A, MAP1LC3B, MAP2K1, MAP2K6, MAPK8, MED1, MED12, MED23, MET, MKI67, MMP9, MTOR, MYC, NCOA1, NCOA2, NCOA3, NFKBIA, NOTCH1, PDGFRA, PDGFRB, PDK1, PGR, PHF8, PHGDH, PIAS1, PIK3CA, PKM, PPP1R10, PRKAA1, PRKAB1, PRKDC, PTEN, PTGS2, PTK2, RB1, RET, RPS6KB1, RRM2, S100A4, S100A7, SCD, SERPINA1, SHC1, SIN3B, SMAD2, SNAI2, SOCS1, SOCS3, SOX2, SOX9, SRC, SRD5A1, STAT1, STAT2, STAT3, STAT4, STAT5A, STAT6, TNFSF11, TP53, TSC2, TWIST1, VIM, YAP1, YWHAZ

Column: jci-132-152571-s166.xlsx-Table_S8-Unnamed_1
Caption: Supplemental tables 1-9
Genes (25): ALDH2, ATM, BCL2, CD24, CYP19A1, EGFR, ERBB2, ERBB3, ESR1, FGFR1, GLS, ITGAV, KDR, MAP1LC3A, MAP1LC3B, MAP2K6, MET, PHGDH, PTK2, S100A4, SNAI2, SRC, TP53, TWIST1, VIM
